Paper: PMC11774919
Gene lists read by software from the paper's tables and supplementary files (Rummagene). Names were converted to human gene symbols, whatever the organism studied; row order is not kept.

Column: DataSheet1.docx-0-Unnamed_0
Genes (5): GAPDH, MAP1LC3A, LRP6, ATG5, ATG7
